Source: Rummagene, which extracts columns of genes from supplementary tables. Genes are given as human symbols even where the study used another organism, and not in the table's order.

Genes (14): CHMP2A, HACD3, HLX, KCNE1, LRPPRC, NARF, PKN1, PYGL, RAB27A, SIRPB2, TSPYL4, UGT1A1, WDR26, ZNF92
Column: 40560_2025_802_MOESM1_ESM.docx-5-Gene

Paper: PMC12123803
